Source: Rummagene, which extracts columns of genes from supplementary tables. Genes are given as human symbols even where the study used another organism, and not in the table's order.

Genes (6): TBL1XR1, CXCL17, PTEN, PCK1, HOXA5, PPP4R3A
Column: fonc-13-1191070.nxml--Target_gene; fonc-13-1191070.pdf-3-Target_gene
Caption: summarized some miRNAs that promote HCC angiogenesis based on recent studies, as shown in **Table 2**  Dysregulated miRNAs promote angiogenesis in HCCHOXA5SMAD4, STAT6PTENendothelial ERGSMEK1CXCL17TBL1XR1PCK1

Genes (5): STK25, METTL14, ITGA5, PTEN, LIMA1
Column: fonc-13-1191070.pdf-1-Target

Paper: PMC10235484
